Paper: PMC13489951 (part 2 of 9)
Source: Rummagene, which extracts columns of genes from supplementary tables. Genes are given as human symbols even where the study used another organism, and not in the table's order.

Column: 41586_2026_10703_MOESM3_ESM.xlsx-ST9-Unnamed_9
Genes (1670): A1BG, A4GALT, AAK1, AARSD1, ABAT, ABCA13, ABCA7, ABCC1, ABCC3, ABCC4, ABCC6, ABHD17B, ABHD3, ABHD4, ABI1, ABR, ABTB1, ACAA1, ACADSB, ACCS, ACKR3, ACOT11, ACOX3, ACP7, ACR, ACSF3, ACTL7B, ACTMAP, ACTR6, ACTRT2, ACVR2A, ADAM11, ADAMTS14, ADAMTS15, ADAMTS2, ADAMTS7, ADAP1, ADARB1, ADCY10, ADCY3, ADD1, ADGRV1, ADI1, ADK, ADORA2B, ADPRHL1, ADPRS, ADRA2B, ADRA2C, ADRM1, ADSL, ADSS1, AEBP2, AFAP1L1, AFF3, AFG2A, AGO1, AGPAT2, AGPAT3, AGR2, AGR3, AGXT, AJM1, AKAP12, AKT1, ALDH16A1, ALDH1A3, ALDH5A1, ALKBH4, ALOX15, ALPI, ALPK3, ALPP, ALS2CL, AMIGO3, AMN, ANAPC7, ANGPT1, ANGPTL4, ANGPTL6, ANK1, ANKLE2, ANKRD13D, ANKRD28, ANKRD39, ANO1, ANO8, ANXA10, AP1B1, AP2A2, AP3B1, APBB1IP, ARAP1, ARC, AREL1, ARFGAP1, ARFGAP2, ARFGAP3, ARFGEF2, ARHGAP21, ARHGAP22, ARHGAP39, ARHGEF12, ARHGEF17, ARHGEF25, ARID1B, ARID3A, ARL2BP, ARL4C, ARL8B, ARMC7, ARMC9, ARPP21, ARRB1, ARRB2, ARSI, ASB13, ASB2, ASGR2, ASIC1, ASNS, ASNSD1, ASPSCR1, ATAD3A, ATAD3B, ATG13, ATG7, ATP10D, ATP11A, ATP13A3, ATP2A3, ATP5MC3, ATP6V0C, ATP9B, ATXN1, AURKC, AUTS2, AXIN1, AZIN1, B3GAT3, B3GLCT, B3GNT3, B3GNT5, B3GNT6, B4GALT7, BACH2, BAIAP2, BAIAP2L1, BAIAP2L2, BANK1, BANP, BAX, BAZ2B, BCKDHB, BCL2, BCL2L10, BCL7A, BEGAIN, BEST2, BFSP1, BICD2, BIN1, BIRC5, BLTP3A, BMF, BMP1, BMP2K, BMP3, BMP8A, BMS1, BOLA3, BRD1, BRD3, BRD4, BRF1, BRF2, BRI3, BSDC1, BTBD2, BTD, BTF3, C10orf105, C12orf42, C16orf86, C1orf174, C2orf42, C3orf52, C3orf70, C6orf132, C7orf25, C8orf89, CA13, CA4, CA7, CAAP1, CAB39, CABCOCO1, CABP4, CABP7, CACNA1I, CACNA2D2, CACNB1, CACNB4, CACTIN, CADPS, CALM1, CALU, CAMK2B, CAMKK2, CAPN13, CAPN14, CAPN3, CAPRIN1, CAV2, CBLB, CBS, CBX4, CCDC116, CCDC12, CCDC154, CCDC167, CCDC200, CCDC57, CCDC60, CCDC62, CCDC74B, CCDC83, CCDC86, CCDC89, CCDC91, CCDC97, CCER2, CCM2, CCN4, CCND1, CCND3, CCR6, CCT5, CD226, CD244, CD27, CD28, CD300A, CD302, CD34, CD40, CD58, CD72, CD74, CD82, CD86, CD93, CDC42EP3, CDC42EP4, CDC42SE2, CDH10, CDH18, CDH23, CDH26, CDH4, CDH9, CDIP1, CDK14, CDK18, CDK5R1, CDK5RAP1, CDK5RAP2, CDKAL1, CDR2L, CEACAM4, CEBPD, CEBPE, CELF2, CEP164, CEP192, CEP78, CERK, CERS4, CFAP410, CFLAR, CHAC1, CHD6, CHID1, CHLSN, CHMP6, CHRM2, CHRNA7, CHSY1, CIAO3, CIB4, CIITA, CILP2, CIRBP, CISH, CITED4, CIZ1, CKAP2L, CLEC11A, CLEC2L, CLIP2, CLMN, CLN8, CLNK, CLUH, CMIP, CMTM4, CNDP1, CNST, CNTLN, CNTN4, CNTNAP2, COA1, COA5, COG7, COL14A1, COL22A1, COL23A1, COL6A1, COL6A5, COL6A6, COL9A3, COLEC11, COMMD1, COMMD7, COMP, COMT, COQ8A, CORO2A, COX4I1, COX4I2, COXFA4, CPLX1, CPM, CPNE8, CPVL, CREB5, CRHR2, CRISPLD2, CRMP1, CRYAA, CRYZ, CSNK1G2, CSNK1G3, CSRP2, CTDP1, CTNNB1, CTNNBL1, CTRC, CTSH, CTU1, CUL1, CUL3, CUX1, CXCR4, CYB561, CYB561D2, CYB5D2, CYP17A1, CYP27C1, CYP2W1, CYP4F2, CYP8B1, CYREN, DAB2IP, DAD1, DAG1, DAGLA, DAGLB, DAP, DAZAP1, DBNDD1, DBT, DCBLD1, DCLRE1C, DCN, DCP1A, DCTN6, DDAH1, DDOST, DDX41, DDX56, DEF8, DEFB1, DEFB112, DEFB131A, DENND2A, DENND2B, DENND3, DENND5A, DERA, DFFB, DGKB, DGKD, DGKZ, DHRS7B, DHX35, DIABLO, DIP2A, DIPK1B, DIPK2A, DIRAS1, DISC1, DISP1, DLC1, DLG1, DLGAP2, DNAJB6, DNAJC13, DNAJC19, DNAJC3, DNAJC9, DNASE1L3, DNM2, DNMT3A, DOCK6, DOCK7, DOK1, DOK3, DOK7, DOLPP1, DRC11, DRD4, DTHD1, DTNBP1, DUSP10, DYNC1LI1, DYRK1A, DYSF, E2F1, EBF1, EBLN2, EEF1AKMT1, EEFSEC, EFCC1, EFHD2, EFNA5, EGFL7, EGLN1, EGLN3, EHMT1, EIF3K, EIF4E3, ELAPOR1, ELAVL4, ELK3, ELL, ELMO3, ELOVL5, ELP6, EMID1, EMILIN2, EMP1, ENDOU, ENGASE, ENKD1, ENTPD1, ENTR1, EPB41, EPB41L2, EPB41L3, EPHB6, EPHX4, EPOP, EPS15L1, EPS8L1, ERG, ERGIC1, ERI3, ERICH1, ERICH3, ERRFI1, ESPNL, ETNK1, ETS1, ETV6, EVC, EVC2, EXD3, EXOC2, EXT1, EXTL1, EZH2, EZR, F13A1, FADD, FAH, FAM107B, FAM120A, FAM124B, FAM13A, FAM13C, FAM174C, FAM180B, FAM181B, FAM184A, FAM43A, FAM53A, FANCA, FASTKD5, FBLN2, FBLN5, FBRSL1, FBXO15, FBXW9, FDFT1, FDX2, FERMT3, FFAR2, FGD4, FGFR1, FGFR3, FHDC1, FHIP2A, FHIT, FIBCD1, FKRP, FLT4, FLVCR2, FLYWCH1, FNDC3B, FNIP2, FOXK2, FOXL2NB, FOXN3, FOXP1, FPR3, FRMD4B, FRMD8, FSCB, FSCN1, FSIP2, FTCD, GABBR2, GABRR2, GADD45A, GADD45GIP1, GAL, GALK2, GALNT2, GALNT7, GALNT9, GALNTL6, GAN, GAPVD1, GAS2L3, GAS7, GATB, GATD3, GBA1, GDF5, GDI2, GFPT1, GFRA4, GHITM, GIN1, GJA1, GJA4, GJB3, GLE1, GLI2, GLIS3, GLOD4, GLS, GMIP, GNA12, GNAI1, GNG2, GNG7, GNPAT, GNRH1, GOLGA3, GOLIM4, GPR153, GPR35, GPR68, GPRC5C, GPSM3, GPX3, GPX6, GRAMD1A, GRHL2, GRHPR, GRIK2, GRIN2C, GRK5, GSDMB, GSTK1, GSTM4, GSTO2, GTF2A1, GTF2H1, GTF2I, GTF2IRD1, GTF3C5, GUCA1C, GYPC, H1-1, H1-8, H3-5, HAAO, HAGH, HAPLN4, HAS3, HCAR1, HCN2, HCRTR2, HDC, HDGF, HES3, HES6, HEXIM2, HHAT, HIC1, HK2, HK3, HLA-C, HLA-DMB, HNRNPD, HNRNPDL, HNRNPF, HOMER2, HORMAD2, HOXA9, HOXB3, HPCAL1, HPGDS, HPN, HPS4, HRG, HRH3, HS6ST1, HSD3B7, HSPB1, HSPB8, HYAL2, IARS1, ICOSLG, IDH2, IFI16, IFNGR2, IGSF10, IL16, IL17C, IL5RA, IL6R, ILDR1, ILK, ILKAP, IMPA2, INAVA, INCENP, INO80, INPP5A, INPP5D, INSM1, INTU, IQGAP2, IQSEC1, IRF2, IRF7, IRF9, IRGQ, IRX1, IRX2, IRX6, ISCA2, IST1, ISYNA1, ITGA6, ITGA9, ITGB4, ITIH1, ITM2B, ITPKA, JADE2, JARID2, JPH3, JRK, JUP, KANK1, KANK2, KAZN, KCNAB2, KCNE3, KCNE4, KCNG2, KCNIP3, KCNJ11, KCNJ3, KCNK9, KCNQ5, KCTD17, KDM2B, KDM4B, KIAA0408, KIAA0513, KIAA0586, KIAA0825, KIF13A, KIF26A, KIF26B, KIF2B, KIF3C, KIF4B, KIFAP3, KIZ, KLF13, KLF16, KLF2, KLHDC4, KLHL23, KLHL29, KLRG2, KRABD3, KRT81, KRTAP5-11, KRTCAP3, LACTBL1, LAIR1, LARGE2, LARP1B, LAT, LBR, LCE3A, LCN8, LDLR, LDLRAD2, LEMD1, LGMN, LGR5, LGSN, LHX3, LIMK2, LIMS1, LINS1, LIPI, LMAN2L, LMF1, LMNB1, LMO1, LMTK2, LONRF1, LOXL3, LPAR2, LPAR5, LPCAT1, LPCAT4, LPGAT1, LRFN1, LRFN4, LRGUK, LRIG1, LRMDA, LRP3, LRPAP1, LRR1, LRRC17, LRRC32, LRRC39, LRRC3B, LRRC43, LRRFIP1, LRRTM2, LSG1, LSM14B, LSM6, LTA4H, LTBR, LTO1, LUZP1, LY6H, LYL1, LYN, LYPD6B, LYPLA1, LYRM2, LYZL1, MAD1L1, MAEA, MAF, MAFA, MAGEF1, MAGI3, MAML3, MAN1A1, MAN1B1, MAN1C1, MANBA, MANF, MAP1LC3B2, MAP2K3, MAP4K5, MAPK10, MAPK8IP3, MAPKAPK2, MAPRE1, MARK4, MAST4, MATCAP2, MBD4, MBL2, MBOAT1, MBP, MCAM, MCC, MCF2L, MCM7, MCTP1, MCTP2, MCU, MDC1, MDFIC, MDGA2, MDH2, MDN1, MEAK7, MED15, MED18, MED4, MEF2A, MEIKIN, MEIS1, MELTF, MET, MEX3A, MFSD12, MGAT1, MGAT5, MGMT, MGST2, MICAL3, MIPOL1, MLH1, MLLT1, MLLT10, MLNR, MLXIP, MMP15, MMP17, MMP24, MND1, MNT, MOB3A, MPDU1, MPO, MPPED2, MREG, MRGPRE, MROH1, MROH6, MRPL16, MRRF, MRTFA, MSANTD1, MSC, MSH6, MTCL2, MTFR2, MTMR12, MTR, MTSS1, MTURN, MTUS1, MVD, MX1, MYBBP1A, MYBPC3, MYH9, MYL10, MYO15B, MYO18A, MYO1B, N4BP1, N4BP3, NAB1, NADK, NANOS3, NAPG, NASP, NATD1, NBAS, NBL1, NCALD, NCAM1, NCAPG2, NCAPH, NCK2, NCLN, NCOA3, NCOR2, NDEL1, NDST1, NDUFA12, NDUFAF5, NDUFB9, NDUFV2, NECTIN4, NEDD4L, NEDD9, NEK6, NEK7, NEMP2, NET1, NEU4, NEURL1B, NEURL4, NEUROD4, NF2, NFATC1, NFATC2IP, NFIA, NFIC, NFIL3, NFKB2, NFRKB, NHLH2, NIN, NINJ1, NKD1, NKPD1, NKX6-2, NME3, NNMT, NOCT, NOL4L, NOXA1, NPAT, NPB, NR1H3, NR2F2, NR5A1, NRBF2, NRCAM, NRG1, NRG4, NRXN2, NSUN7, NT5DC3, NT5M, NTAN1, NTN1, NTNG2, NTRK2, NUBPL, NUDT12, NUDT16L1, NUDT5, NUMB, NUP133, NUP160, NUP214, NUP35, NUTM2G, OBI1, OCA2, ODAD1, OGFOD3, OLAH, OLFM3, OR6C2, ORAI2, OSBPL5, OTOS, OTULINL, OXSR1, P2RX4, P2RY11, PABPC4L, PABPN1L, PADI6, PAK6, PALD1, PALM, PALM2AKAP2, PAPOLB, PAPSS1, PARD3, PARP1, PARP14, PARP16, PARP4, PAX5, PBX4, PCCA, PCDHGC5, PCED1A, PCMTD1, PCMTD2, PCNT, PCSK2, PCSK6, PCYT2, PDCD6, PDE4A, PDE6G, PDE7B, PDGFC, PDIA5, PDLIM1, PDLIM2, PDXK, PDZD2, PDZD8, PDZRN4, PELI2, PEMT, PEPD, PEX14, PEX26, PFKL, PGAM1, PGAM5, PGBD2, PGBD5, PGLS, PGPEP1L, PHF19, PHYKPL, PIAS1, PIAS2, PIGQ, PIK3AP1, PIK3C2B, PIK3CD, PIK3CG, PIK3IP1, PIM3, PIP4K2A, PIP5K1C, PISD, PITPNA, PITRM1, PKIB, PKP2, PLAC8, PLAGL1, PLAT, PLCB3, PLEKHA1, PLEKHA2, PLEKHA3, PLEKHA5, PLEKHA6, PLEKHG3, PLPP3, PLPP6, PLTP, PLXND1, PMM1, PMVK, PNKD, PNKP, PNLDC1, PNLIPRP3, PNOC, PODXL2, POFUT4, POLE, POLE4, POLR2A, POLR3E, POMZP3, POU2AF2, POU4F1, PPIF, PPM1H, PPP1CB, PPP1R14A, PPP1R14C, PPP1R37, PPP1R3G, PPP2R5B, PPP2R5C, PPP3R2, PRAM1, PRAME, PRDM10, PRDM15, PRDM9, PRELID1, PRELID2, PREX1, PRG4, PRKAG2, PRKCB, PRKCE, PRKD2, PRMT2IP, PRMT7, PRODH2, PROM2, PROSER2, PROX2, PRPF18, PRPF8, PRR12, PRR18, PRR3, PRRC2B, PRRT4, PRSS1, PRSS57, PRTN3, PSD3, PSD4, PSMA1, PSMC1, PSMC5, PSMG3, PTCHD3, PTDSS1, PTDSS2, PTGES3, PTGIR, PTGR3, PTH1R, PTH2R, PTK6, PTMA, PTP4A2, PTPN11, PTPN2, PTPN23, PTPN3, PTPRC, PTPRCAP, PTPRE, PTPRF, PTPRN2, PTRH1, PTX3, PTX4, PVALEF, PWP2, PXK, PYGB, PYHIN1, QRSL1, RAB11FIP3, RAB13, RAB22A, RAB27B, RAB28, RAB31, RAB32, RAB33B, RAB34, RAB35, RAB40C, RAB5B, RAB6B, RAB8B, RABEP2, RAD18, RAD52, RAD54B, RAD54L2, RAE1, RALBP1, RALGAPA2, RAP1GDS1, RARA, RARRES2, RASA3, RASAL1, RASEF, RASGEF1A, RASGEF1C, RASSF10, RASSF2, RB1, RB1CC1, RBKS, RBM20, RBM26, RBM38, RBPJ, RCAN1, RCBTB1, RD3, RECQL5, REDIC1, REEP3, RELB, RETREG1, RETREG2, REXO1, RFPL1, RFPL4B, RFTN1, RFX3, RFXANK, RGMA, RGS10, RGS12, RGS14, RGS3, RGS9, RHBDF2, RHBDL3, RHEX, RHOF, RHOQ, RICTOR, RIMKLB, RIN3, RIPK1, RIPOR2, RNF126, RNF130, RNF144B, RNF208, RNF213, RNF220, RNF222, RNF24, ROBO1, ROCK1, ROR1, RPH3A, RPL37A, RPN1, RPS14, RPS29, RPS6KA2, RPS6KL1, RPSA2, RPTN, RPTOR, RPUSD3, RRAS, RRM1, RRP1, RRP12, RRP1B, RSRC1, RTEL1, RTN4RL2, RUFY1, RUFY4, RUNX2, RYBP, SACK1A, SALL2, SALL3, SAP30L, SARNP, SAXO5, SBF1, SBK2, SBNO2, SCCPDH, SCG5, SCGN, SCN1B, SDC3, SDCCAG8, SDE2, SDK1, SDK2, SEC14L5, SEL1L2, SELENON, SELENOT, SELP, SEMA3A, SEMA6A, SERF2, SERINC5, SERPINB12, SERPINB6, SERPINE2, SETMAR, SFMBT2, SFSWAP, SH2B2, SH2B3, SH3PXD2B, SH3TC1, SHC1, SHE, SHH, SHISA2, SHISA5, SHISAL2A, SIGLEC15, SIK1, SIPA1L2, SIPA1L3, SIRPA, SKAP2, SKI, SKP1, SLBP, SLC12A3, SLC14A2, SLC16A8, SLC22A16, SLC25A1, SLC25A33, SLC25A48, SLC25A51, SLC29A1, SLC29A3, SLC2A3, SLC35E2B, SLC35F6, SLC35G4, SLC37A4, SLC39A4, SLC44A1, SLC45A3, SLC45A4, SLC66A1, SLC66A2, SLC71A1, SLC75A1, SLC7A1, SLC7A10, SLC7A6OS, SLC9D1, SLCO5A1, SLIT1, SLIT2, SLITRK6, SLTM, SMAD3, SMAD6, SMAGP, SMAP2, SMARCA4, SMARCB1, SMCO4, SMG9, SMIM12, SMIM21, SMIM23, SMIM24, SMNDC1, SMYD3, SNAP23, SNAP25, SNTG1, SNTG2, SNW1, SNX22, SNX29, SOD1, SORBS1, SORCS1, SORD, SORL1, SOX15, SOX30, SOX4, SP3, SP7, SP8, SPACA4, SPACA9, SPACDR, SPATA31C2, SPATC1L, SPDYC, SPDYE1, SPEG, SPIDR, SPMAP2, SPNS3, SPOCD1, SPPL2B, SPPL3, SPRING1, SPSB1, SPTBN5, SPTY2D1, SQOR, SRD5A3, SRM, SRPK2, SRR, SRRM5, SRSF6, SRSF8, SSC5D, SSH3, SSPN, SSR1, ST14, ST3GAL4, ST3GAL5, ST6GAL1, ST8SIA6, STAM, STAT1, STAT3, STAT4, STH, STK24, STK32B, STK38L, STK39, STMND1, STPG1, STPG4, STX2, STX3, STX7, STXBP2, SUN2, SVEP1, SVIL, SVOPL, SYF2, SYK, SYNCRIP, SYNE3, SYNGR1, SYNPO2L, SYT5, SYVN1, TADA2A, TAF1B, TAF4, TAFA3, TBATA, TBC1D14, TBC1D5, TBC1D9B, TBX3, TBXA2R, TBXAS1, TC2N, TCERG1, TCF15, TCF7L2, TCFL5, TCIRG1, TDG, TDRP, TEKTIP1, TERF2, TET1, TEX22, TEX26, TFAP4, TFF3, TGFB1I1, TGFBRAP1, TGM3, THAP4, THOC1, THRB, THSD7A, TIMM22, TIMM44, TIMP2, TIMP4, TKT, TLE1, TLE3, TLR2, TLX3, TMC4, TMC6, TMEM106C, TMEM120B, TMEM129, TMEM130, TMEM134, TMEM161A, TMEM18, TMEM181, TMEM182, TMEM200B, TMEM234, TMEM240, TMEM242, TMEM260, TMEM38A, TMEM39B, TMEM43, TMEM44, TMEM63B, TMEM87B, TMEM88, TMEM91, TMOD1, TMPPE, TNFAIP2, TNFRSF10A, TNFRSF13B, TNFRSF19, TNFSF18, TNIP1, TNIP2, TNRC18, TNRC6B, TOB1, TOB2, TOP1, TOP1MT, TOR1AIP2, TOR4A, TPD52L2, TPK1, TPO, TPRA1, TPSG1, TPTEP2-CSNK1E, TRABD2A, TRAF3, TRAF3IP2, TRAF4, TRAF7, TRAK1, TRAPPC10, TRAPPC9, TRH, TRIL, TRIM14, TRIM47, TRIM71, TRIO, TRIOBP, TRIR, TRMT1L, TRNT1, TRPC7, TRPV3, TSC22D1, TSGA10, TSKS, TSN, TSNARE1, TSPAN11, TSPAN15, TSPAN2, TSPAN33, TTBK2, TTC28, TTC36, TTC7B, TTYH3, TUBA1C, TUBB6, TUBD1, TUBGCP2, TUBGCP3, TUBGCP6, TULP4, TVP23A, TXNDC8, TXNL1, TXNRD1, TYMS, TYW1, UBALD1, UBALD2, UBASH3B, UBE2D4, UBE2E3, UBE2G1, UBE2H, UBE2I, UBTD2, UBXN6, UFC1, UGT2B7, UNC13D, UNC5B, UPF1, USP10, USP36, USP40, USP50, UST, UTRN, VAMP3, VASN, VAV2, VDAC1, VDAC3, VDR, VEGFA, VGLL4, VIT, VKORC1L1, VOPP1, VPS18, VPS33A, VPS4A, VPS8, WASF1, WBP1L, WDFY1, WDFY4, WDR33, WDR37, WDR4, WDR81, WDR90, WFIKKN1, WIPF3, WT1, WWOX, XRCC3, XYLT1, YAF2, YIF1A, YJEFN3, YKT6, YPEL1, YWHAG, ZAP70, ZBED4, ZBTB16, ZBTB42, ZBTB46, ZBTB7A, ZC2HC1A, ZC3H18, ZC3H3, ZC3H6, ZCCHC2, ZDHHC18, ZDHHC19, ZDHHC8, ZFAND3, ZFP36L1, ZFP36L2, ZFP42, ZFTRAF1, ZHX1, ZHX2, ZHX3, ZMAT3, ZMIZ1, ZNF200, ZNF213, ZNF273, ZNF280D, ZNF334, ZNF337, ZNF451, ZNF536, ZNF552, ZNF566, ZNF57, ZNF608, ZNF644, ZNF646, ZNF668, ZNF675, ZNF689, ZNF70, ZNF704, ZNF706, ZNF717, ZNF750, ZNF786, ZNF787, ZNF839, ZRANB1, ZSCAN23, ZSWIM2, ZSWIM4, ZSWIM5, ZZEF1, ZZZ3

Column: 41586_2026_10703_MOESM3_ESM.xlsx-ST9-Unnamed_15
Genes (1582): AADAT, AAMDC, ABCA7, ABCC12, ABHD12, ABHD3, ABI1, ABLIM1, ABRA, ACKR3, ACKR4, ACMSD, ACOT12, ACOT13, ACOX2, ACRBP, ACSM2B, ACTL7B, ACTR3, ACTR3B, ACVR2A, ADA2, ADAM17, ADAM23, ADAMTS15, ADAMTS2, ADCY5, ADGRF1, ADGRF4, ADGRF5, ADRA1A, ADRB1, AEBP2, AFF1, AFF3, AGER, AGO2, AGR3, AGRP, AHNAK, AK5, AKAP13, AKNAD1, AKR1E2, ALCAM, ALDH1A1, ALDH3B2, ALKBH4, ALOX5AP, ALPK1, AMZ2, ANAPC10, ANAPC7, ANGPTL4, ANK1, ANK3, ANKEF1, ANKH, ANKLE2, ANKRD31, ANKRD33B, ANKRD6, ANO5, ANPEP, ANXA1, ANXA11, ANXA2, ANXA5, AP1M1, AP4E1, AP5Z1, APBA1, APBB3, APCDD1L, APEH, APLP2, APOBEC3A, APP, ARAP1, ARC, ARHGAP12, ARHGAP15, ARHGAP23, ARHGAP24, ARHGAP26, ARHGAP27, ARHGAP31, ARHGAP39, ARHGEF28, ARID1B, ARID3A, ARID5A, ARL15, ARL8B, ARMC2, ARMC8, ARSG, ASAP1, ASCL4, ASPHD2, ASPRV1, ASXL1, ATAD3B, ATF7, ATG16L1, ATG7, ATOSB, ATP5MC3, ATP6V0A2, ATP6V1C2, ATP6V1G3, ATXN1, AVPI1, AXL, B3GNT5, B4GALT3, B9D1, BACH1, BACH2, BAHCC1, BAIAP2, BANP, BATF3, BAX, BCAR1, BCAT1, BCL2, BCL2A1, BCL6, BCL6B, BCL9L, BEGAIN, BEND6, BHLHE22, BIN1, BIRC5, BMP1, BMP10, BMP3, BMPER, BMPR1B, BNIP3L, BOLA3, BORA, BPIFA3, BRD7, BTBD16, BTBD3, BTC, BTG2, C10orf105, C10orf71, C10orf95, C11orf68, C11orf87, C12orf76, C17orf75, C19orf81, C1QTNF8, C1orf116, C1orf174, C5AR2, C7orf57, CA1, CA4, CABP7, CACNA2D1, CACNB1, CACNB2, CACNG2, CACTIN, CACUL1, CALN1, CAMK1G, CAMKK2, CAPN5, CAPN8, CAPNS2, CAPZB, CASP12, CASP8, CASS4, CBS, CCDC116, CCDC141, CCDC149, CCDC158, CCDC170, CCDC69, CCDC71L, CCDC92, CCDC9B, CCL24, CCN6, CCND2, CCNJL, CCNY, CCR4, CCR9, CCSER1, CD14, CD180, CD226, CD28, CD300E, CD302, CD34, CD36, CD47, CD5, CD55, CD59, CD68, CD70, CD83, CD86, CD9, CD93, CDC14B, CDC42EP2, CDC50B, CDC7, CDCA7, CDH17, CDH2, CDH23, CDH8, CDH9, CDK14, CDK17, CDKN1A, CDRT4, CDS2, CEBPD, CELF2, CELSR1, CEMIP2, CEP131, CEP295NL, CERK, CERT1, CES3, CFAP20DC, CFAP45, CGRRF1, CHD5, CHDH, CHIT1, CHODL, CHRAC1, CHRM3, CHST2, CHSY1, CLEC10A, CLEC11A, CLEC2L, CLEC4E, CLIC5, CLIP4, CLK3, CLK4, CLN8, CMIP, CMKLR1, CMTM3, CMTM6, CMTM7, CNIH1, CNIH3, CNKSR3, CNST, CNTN1, CNTNAP4, COG2, COG3, COL13A1, COL14A1, COL15A1, COL25A1, COL28A1, COL5A1, COL6A5, COMMD6, COMMD7, COMP, COTL1, COX7B2, CPD, CPEB3, CPNE2, CPNE8, CPO, CREB3L1, CREB5, CREBBP, CREG1, CRIPT, CRPPA, CRTAP, CRTC3, CSF1R, CSGALNACT1, CSMD1, CSNK1E, CSNK1G2, CSRNP1, CSRP1, CTLA4, CTNNB1, CTRL, CTSB, CUBN, CUX1, CXCL13, CXCL16, CYB561, CYB5R4, CYFIP1, CYP51A1, CYP7B1, CYRIA, CYTH3, CYTH4, CYYR1, DAAM1, DAB1, DAGLA, DAGLB, DAO, DAPK1, DARS1, DCAF12, DCTD, DCTN1, DDAH1, DDI1, DDX39A, DDX47, DEAF1, DECR1, DEGS2, DENND3, DERL1, DGKG, DGKZ, DGUOK, DHFR2, DHRS2, DHX34, DHX57, DIAPH1, DICER1, DIO3, DIPK2A, DIRAS1, DLC1, DLG5, DLGAP2, DMAC1, DMBT1, DNAH10, DNAH17, DNAH6, DNAJB6, DNAJC13, DNASE2B, DNM1L, DNMBP, DOCK4, DOCK7, DOCK9, DOK2, DOP1B, DPP4, DPYSL2, DRD5, DSN1, DTNBP1, DUSP10, DUSP14, DUSP2, DUSP5, DUSP6, DYNC1H1, DYNC2I1, DYRK1A, E2F3, ECHDC1, ECHDC3, EDIL3, EDNRB, EEF1A1, EEIG2, EFCAB14, EFNA5, EFNB2, EGF, EHD2, EHF, EHMT1, EIF4E, ELK3, ELMO1, ELOVL6, EMC2, EMILIN1, EMILIN2, EML1, EML4, EML6, EMP1, EMP2, ENDOV, ENG, ENTPD1, ENTREP1, EPAS1, EPC1, EPS8, EPS8L1, EQTN, ERG, ERGIC1, ESPNL, ESYT3, ETS1, ETV5, ETV6, EXOC3, EXPH5, EXT1, EYS, F12, F13A1, F2RL3, FAH, FAM151A, FAM169A, FAM171A1, FAM241A, FAM241B, FAM81A, FAM89A, FAR2, FBP1, FBRSL1, FBXO15, FBXO25, FBXO38, FBXW11, FBXW5, FCHO2, FCMR, FDFT1, FERD3L, FFAR4, FGD2, FGD5, FGD6, FHAD1, FIGLA, FKBP15, FLNB, FNDC3B, FOLH1, FOS, FOXC1, FOXJ3, FOXO1, FOXO3, FOXP1, FPR3, FRAS1, FRMD3, FRMD4B, FRY, FSCB, FSIP1, FST, FUT4, FXYD1, G6PC2, G6PC3, GABRR2, GADD45A, GADD45B, GADD45G, GADD45GIP1, GALNT6, GALNTL6, GAPDH, GAS7, GATAD2A, GATD3, GBA3, GBE1, GCNT2, GCOM1, GEM, GFOD1, GGA3, GGTLC1, GHSR, GINS1, GIT2, GJA10, GJA5, GLCE, GLIPR2, GLIS1, GLIS3, GLTP, GLUL, GM2A, GNA12, GNA13, GNA15, GNAT2, GNB1, GNG2, GNPNAT1, GPA33, GPCPD1, GPER1, GPR12, GPR161, GPR18, GPR183, GPR21, GPR55, GPRIN3, GPX6, GRB10, GRHPR, GRK5, GRXCR2, GSDME, GSN, GTF2E1, GTF2I, GUCY1A1, GUCY1B1, GZMB, H1-1, HABP2, HAPLN1, HAS2, HAUS5, HAVCR2, HBEGF, HCRTR1, HEG1, HELZ, HEXIM2, HHIP, HHIPL2, HIC1, HINFP, HIP1, HIPK2, HIVEP2, HK2, HLA-F, HMBOX1, HMGCS1, HMGN4, HMOX1, HMOX2, HNMT, HNRNPD, HNRNPLL, HOMER2, HOMER3, HPCAL1, HPGD, HPS3, HPS4, HPSE, HRH1, HS3ST1, HS3ST3A1, HS6ST1, HSD17B6, HSPA8, HSPA9, HTR2A, HTRA3, HYAL2, HYDIN, ICAM4, IFFO1, IFI30, IFITM10, IFNGR1, IGF2BP3, IGFBP2, IKBKE, IL10RA, IL12RB1, IL15, IL19, IL1B, IL1R1, IL1RAP, IL23A, IL33R, IL4R, INAFM2, INHBA, INHBE, INO80C, INPP4B, INPP5A, INPP5D, INSIG1, INSIG2, INTS12, INVS, IP6K2, IPCEF1, IPPK, IQCF1, IQGAP2, IQSEC1, IRAG2, IRAK2, IRF2, IRF2BPL, IRF5, IRX1, ISCU, ITGA4, ITGAM, ITGB1, ITGB2, ITGB3, ITGB5, ITPRID2, JADE1, JAK1, JARID2, JPH1, JPH2, JUP, KANK1, KAZN, KCNA2, KCNA6, KCNAB1, KCNAB2, KCNC2, KCNG2, KCNIP1, KCNIP3, KCNJ16, KCNJ2, KCNMA1, KCNMB4, KCTD10, KCTD12, KCTD2, KCTD5, KCTD7, KDM1B, KDM2A, KHDRBS3, KIAA0232, KIAA0513, KIAA1549L, KIF13A, KIF16B, KIF26B, KIF2A, KIF4B, KIT, KITLG, KIZ, KLC1, KLF2, KLF3, KLF4, KLF5, KLF6, KLRG2, KNG1, KPNA6, KRR1, KRT17, KRT80, KRTAP19-8, KSR1, KY, KYNU, LAMC1, LARS1, LAT, LBR, LCP2, LDLR, LDLRAD4, LEPR, LGALS2, LGMN, LGR6, LHFPL2, LILRB4, LIMCH1, LIMD1, LIPA, LIPC, LIPN, LLGL1, LMNTD1, LNPK, LPAR1, LPAR5, LPCAT1, LPCAT2, LPO, LPP, LRCH1, LRIG1, LRMDA, LRP12, LRP4, LRP6, LRPAP1, LRRC30, LRRC32, LRRC74A, LRRC75A, LRRC8A, LRRC8C, LRRC8D, LRRFIP1, LRRN1, LRTM2, LSM14B, LTBP1, LTO1, LYN, LYPD1, LYSMD4, LYST, LYZL2, MACC1, MACROD2, MACROH2A1, MAEA, MAF, MAFG, MAFK, MAML1, MAN2A1, MAP10, MAP1LC3B2, MAP2K1, MAP3K1, MAP3K12, MAP3K20, MAP3K4, MAP3K7, MAP3K7CL, MAPKAPK5, MARCO, MARK4, MARVELD1, MAT2B, MATK, MBTD1, MCAM, MCCC2, MCFD2, MCTP1, MCTP2, MDFIC, ME3, MED29, MEF2A, MEF2C, MEF2D, MEIKIN, MEP1A, MEP1B, MEPE, MESD, MESP2, METRNL, MEX3A, MFSD6L, MGAT1, MGAT4A, MIF4GD, MINDY1, MINK1, MISP, MKX, MLEC, MLXIP, MME, MMP19, MMP2, MN1, MOB1B, MOK, MPEG1, MPND, MPO, MPPED2, MRO, MRPL33, MRPL35, MRPS24, MRTFA, MS4A6A, MS4A7, MSGN1, MSI2, MSLN, MSR1, MSTN, MTBP, MTCL1, MTHFD1L, MTMR14, MTRR, MTSS1, MTURN, MUC2, MUSK, MXD4, MXRA7, MYO18A, MYO1A, MYO1B, MYO1G, MYO5A, MYO9B, MYOF, MYRF, MYRIP, MYT1, N4BP1, N4BP2L1, NAALADL2, NABP1, NAP1L1, NBAS, NCAM1, NCEH1, NCK2, NCOA3, NCOR2, NCR2, NDST3, NDUFB4, NEK7, NET1, NFAM1, NFATC1, NFATC2, NFIA, NFIC, NFKB1, NFKBIZ, NGEF, NHLRC3, NKX2-3, NKX6-3, NLRC3, NLRP3, NMRAL1, NMT2, NOD2, NOL10, NOL4L, NOPCHAP1, NOS1AP, NR4A1, NR5A1, NRCAM, NRIP3, NRP1, NRP2, NRROS, NRXN3, NT5E, NTHL1, NTPCR, NTRK2, NUBP1, NUDT16L1, NUDT5, NUTM2A, NUTM2B, OAF, OAS1, OGDH, OGFRL1, OIT3, OLAH, OLFM1, OLFM2, OPALIN, OPRK1, OR2B11, OR4E2, OSBPL3, OSTF1, OTUD7B, OTULIN, OTULINL, OVCH1, OXER1, P2RX4, P2RY11, P2RY12, P2RY14, PACSIN2, PAK6, PALLD, PALM2AKAP2, PAM, PANK1, PAPOLG, PAPSS2, PAQR5, PARP8, PBX4, PCCA, PCDHGC3, PCDHGC5, PCGF3, PCMTD1, PCOLCE2, PCSK5, PCSK6, PCTP, PDE11A, PDE4B, PDE4D, PDGFB, PDGFC, PDGFD, PDGFRB, PDHA2, PDHX, PDK1, PDLIM1, PDP1, PDPK1, PDZD7, PDZD8, PDZRN4, PEA15, PEBP1, PELI2, PEX10, PEX26, PFDN1, PFKFB3, PFKP, PGAM5, PGBD5, PGD, PGS1, PHACTR1, PHF23, PHKB, PHLDA1, PHLPP1, PICK1, PIEZO1, PIEZO2, PIGR, PIK3R1, PIK3R5, PIM3, PIP4K2A, PIPOX, PITPNA, PITRM1, PLA2G4A, PLAC9, PLAT, PLBD1, PLCB4, PLCD1, PLCZ1, PLD6, PLEKHA2, PLEKHF1, PLEKHO1, PLIN3, PLK2, PLN, PLPP3, PLS1, PLXDC2, PLXNA4, PLXNB2, PMP22, PNLDC1, PNMA1, PNMA8B, PNPLA6, POLR2E, POU2AF2, PPARD, PPARGC1B, PPL, PPM1H, PPM1L, PPP1CB, PPP1R27, PPP1R37, PPP1R3G, PPP2CA, PPP4R1, PPP6R2, PPP6R3, PPTC7, PRAM1, PRCD, PRDM1, PRDM8, PRELID2, PREP, PRICKLE1, PRIMA1, PRKACG, PRKAG2, PRKAR2B, PRKCD, PRKCE, PRKCH, PRKD3, PRKG2, PRMT2IP, PROC, PROK2, PROSER2, PRPF40A, PRPF8, PRR16, PRR18, PRR23E, PRSS1, PRTFDC1, PRXL2B, PSMA6, PSMC6, PSMG1, PSMG4, PTBP1, PTCH2, PTDSS1, PTDSS2, PTEN, PTGER2, PTGER4, PTGFRN, PTH2R, PTPN13, PTPN2, PTPRE, PTPRH, PTPRO, PUS1, PVALEF, PVRIG, PWP1, PXDNL, PYGB, QKI, QSOX2, RAB11FIP4, RAB14, RAB17, RAB26, RAB31, RAB3GAP2, RAB44, RAB5C, RAC1, RAD51AP2, RAD52, RALBP1, RALGDS, RANBP17, RAP1B, RAP1GAP, RAP2B, RAPGEF1, RAPGEF4, RAPH1, RASA2, RASAL1, RASAL2, RASEF, RASGEF1B, RASSF9, RBFOX2, RBM26, RBM38, RBM43, RBMS3, RBPJ, RCAN2, RCHY1, REEP3, RFK, RFPL4B, RFT1, RFTN1, RFX1, RFX2, RFX3, RFX8, RGCC, RGMA, RGPD3, RGS1, RGS12, RGS18, RGS2, RGS3, RHBDD1, RHBDD2, RHEB, RHEX, RHNO1, RHOB, RHOBTB1, RHOD, RHOH, RIMS2, RIN2, RIN3, RIOK2, RIPK1, RNASE3, RNF111, RNF150, RNF169, RNF19B, RNF220, RNLS, ROCK1, ROR1, ROS1, RP1, RPA3, RPE, RPF1, RPL19, RPL39L, RPS16, RPS24, RPS6KA2, RPS6KA5, RPS6KL1, RREB1, RSL24D1, RUFY1, RUFY3, RUNX1, RUNX3, RWDD3, RXFP1, RXRA, S100A10, S1PR4, SACK1A, SAMD4A, SAMHD1, SAXO1, SBF2, SC5D, SCARB1, SCFD2, SCIMP, SCML4, SCN4A, SCN7A, SCN8A, SCNN1A, SCOC, SCUBE1, SDC3, SDCCAG8, SDK2, SEC11A, SEMA4A, SEMA4B, SEMA4D, SERBP1, SERPINB3, SERPINH1, SETMAR, SEZ6, SF3B4, SF3B5, SFMBT2, SFRP2, SFT2D3, SFTPA1, SFTPD, SGK3, SGPL1, SGSM3, SGTA, SH2B2, SH2B3, SH2D4B, SH3BP5L, SHCBP1L, SHH, SIAH1, SIAH3, SIGLEC6, SIGLEC9, SIK1, SIPA1L3, SIRPA, SIRT1, SKA1, SKIL, SKOR1, SLAMF9, SLC14A2, SLC15A3, SLC15A4, SLC16A10, SLC1A1, SLC1A2, SLC24A2, SLC24A4, SLC25A19, SLC25A33, SLC25A37, SLC25A44, SLC25A45, SLC26A9, SLC27A3, SLC28A2, SLC28A3, SLC2A3, SLC2A9, SLC30A5, SLC31A2, SLC34A1, SLC35E2B, SLC35G1, SLC35G4, SLC37A2, SLC38A1, SLC38A11, SLC38A12, SLC40A1, SLC43A1, SLC43A2, SLC45A1, SLC45A4, SLC46A2, SLC4A4, SLC4A8, SLC51B, SLC5A7, SLC6A17, SLC6A2, SLC7A7, SLC7A8, SLC8A1, SLCO1B3, SLCO2A1, SLCO3A1, SLCO4A1, SLITRK1, SLX4IP, SMAD7, SMAD9, SMC6, SMCR8, SMG9, SMIM12, SMIM14, SMNDC1, SMYD3, SNED1, SNN, SNRNP35, SNTA1, SNX29, SNX32, SOCS1, SOCS3, SOD2, SORBS1, SOX15, SOX4, SOX5, SP3, SPACA3, SPARC, SPATA17, SPATS2L, SPHK2, SPINDOC, SPRED2, SPRING1, SPRY1, SPRY2, SRC, SRD5A3, SRGN, SRPRB, SRSF5, SSBP3, SSC5D, SSH3, SSPN, SSR3, SSTR2, ST18, ST3GAL4, ST8SIA1, STAC2, STARD13, STARD5, STAT5A, STAT6, STC1, STK17B, STK24, STK32A, STMN2, STMP1, STOX2, STPG2, STPG4, STX11, STX18, STXBP6, SUB1, SULF2, SUPT4H1, SVEP1, SVIL, SWI5, SYCP2, SYT5, SYT6, SYTL3, TAB2, TACSTD2, TAF1B, TAFA4, TAMALIN, TANC2, TANK, TATDN2, TBC1D1, TBC1D14, TBC1D22A, TBC1D8, TBC1D9B, TBCEL, TBX18, TBXA2R, TBXAS1, TCAP, TCEA3, TCF7L1, TCF7L2, TCHP, TCP10L, TCP11, TDRD12, TDRD6, TEK, TEP1, TES, TET2, TEX29, TEX44, TEX47, TFAP2B, TFAP4, TFCP2L1, TFDP2, TFEC, TGFBI, TGFBR1, TGFBR2, TGFBR3, TGIF2-RAB5IF, TICAM1, TIFAB, TIMCC, TIMD4, TIMP2, TIPE3, TJP3, TLE4, TLNRD1, TLR10, TLX3, TM4SF19, TM4SF5, TM9SF3, TMCC2, TMED10, TMEM127, TMEM131, TMEM134, TMEM140, TMEM14C, TMEM170B, TMEM178A, TMEM217, TMEM230, TMEM235, TMEM244, TMEM26, TMEM260, TMEM266, TMEM52B, TMEM71, TMEM74, TMIGD3, TMPRSS15, TMSB10, TMTC2, TNF, TNFAIP3, TNFRSF10A, TNFRSF11A, TNFRSF11B, TNFRSF13B, TNFRSF1A, TNFRSF1B, TNFSF18, TNFSF9, TNR, TNRC6B, TNS3, TOB1, TOLLIP, TOPAZ1, TOR3A, TOX, TOX2, TP53BP2, TP53I11, TP53INP1, TP63, TPBGL, TPM1, TPPP3, TPST1, TRAF3, TRAF3IP2, TRAF7, TRAK1, TREML1, TRIB2, TRIB3, TRIM3, TRIM32, TRIM69, TRIM71, TRIM72, TRIO, TRMT6, TRPS1, TSPAN14, TSPAN18, TTC39C, TTC7B, TTLL1, TTYH3, TUBB6, TUG1, TUT7, TVP23A, TWIST1, TYW5, UACA, UBAC1, UBAP1L, UBASH3B, UBE2D2, UBE2H, UBE2U, UBE2W, UBLCP1, UBN1, UCHL1, ULK1, UNC13C, UNC5C, UPF2, UPP1, USP13, USP3, USP36, USP44, UST, UTRN, UVSSA, VAC14, VAPA, VAV2, VAV3, VCAN, VDR, VEGFC, VGLL4, VPS26C, VPS37B, VPS4B, VRK2, VWA3B, VWF, WDR20, WDR37, WDR45B, WDR48, WDR72, WDR75, WDTC1, WIPI2, WRNIP1, WWOX, XCR1, XKR9, XRCC3, XYLT1, YES1, YPEL2, YWHAQ, YWHAZ, ZBTB16, ZBTB17, ZBTB2, ZBTB38, ZBTB7A, ZC3H12C, ZC3H12D, ZCCHC14, ZCCHC24, ZCWPW2, ZEB1, ZFHX3, ZFP36L1, ZFYVE21, ZHX2, ZKSCAN3, ZMIZ1, ZMYM4, ZMYND15, ZMYND8, ZNF276, ZNF311, ZNF354A, ZNF365, ZNF385A, ZNF417, ZNF438, ZNF511, ZNF608, ZNF682, ZNF696, ZNF704, ZNF789, ZNF83, ZNF888, ZNG1B, ZNRF2, ZSCAN20, ZZEF1
